Gene lists read by software from the paper's tables and supplementary files (Rummagene). Names were converted to human gene symbols, whatever the organism studied; row order is not kept.

Genes (7): GATA3, EPOR, GATA2, GATA6, GATA4, GATA5, GATA1
Column: oncotarget-08-66061-s002.xlsx-r_for_all_Probes_-_t_12_21-Gene; oncotarget-08-66061.nxml--Gene_symbol
Caption: each of the EPOR and GATA2 probesets from the MILE study are detailed in **Supplementary Table 3**

Paper: PMC5630392
